Paper: PMC10977349
Gene lists read by software from the paper's tables and supplementary files (Rummagene). Names were converted to human gene symbols, whatever the organism studied; row order is not kept.

Column: jnd-11-jnd230181-s002.xlsx-result-PG_Genes
Genes (26): ALOX15, CD200R1, CIAO2A, CXCR4, DIP2B, FCER1G, GBP1, GBP5, HMGN1, HVCN1, IAH1, LSM7, MARCKSL1, MMP8, MRPS23, MX1, OAS2, PRG3, PUS1, RIN3, RNASE2, RPS28, RPS4Y1, SCAMP3, SKAP1, STK17B

Column: jnd-11-jnd230181-s002.xlsx-result-PG_Genes_1
Genes (10): BANF1, CPVL, GP5, ITGA2, LMNA, NDUFA12, NDUFS4, NDUFV1, SHMT1, TTR
